Gene lists read by software from the paper's tables and supplementary files (Rummagene). Names were converted to human gene symbols, whatever the organism studied; row order is not kept.

Genes (1987): AUP1, TUBB6, UQCC1, MRRF, MRPS25, NSDHL, ASGR2, APOE, MRPL22, TIMM44, MRPS14, H2BC11, ALDH6A1, PSMD3, RBMX, PON2, FAF2, IK, RPL18, HRNR, RAB5A, RPS3A, AARS2, SETSIP, OAT, RPL36A, PPIE, HSPA5, SF3A3, LNPK, USE1, MRPS5, COX4I1, RANGAP1, STX8, ERP44, TMEM164, C3, CYCS, HACD2, HADHB, LSS, RPLP0, MRPL48, AAAS, CYB5R3, PRMT1, NDUFAF2, ATP5PD, ACTN4, PDIA6, GRSF1, STRAP, TECR, ZNF326, RPS14, SERPINA1, HS2ST1, PRPF8, TACC1, MESD, SYNGR2, RPL34, PTPN2, HSP90B1, CYB5R1, YIPF3, FKBP15, PKP2, PGRMC1, UPF1, RPL15, TUBB8, TMX1, MRPL47, LDAH, CHID1, CAPRIN1, KRT1, EPHA2, ZC3H13, MOV10, AK4, STT3A, PHB1, SRSF10, SPTAN1, RAB9A, NENF, PRKACB, DNAJB12, NME2, ALCAM, TXN, ARGLU1, SLC18B1, SRP19, HNRNPA1, FAU, HSD17B12, ATP1A1, HNRNPUL2, RARS2, ARCN1, ABHD16A, PECR, PRPF3, SF3B6, APOC3, SDC4, CNP, MTMR1, RPL23, CNPY4, CRELD2, PDIA5, MPV17, RAB11B, DPP4, MRPL3, NARS2, STX10, NUP210, TMX3, GXYLT1, SDHA, ATP9A, MASP1, CLTA, PSIP1, GLUD1, IL1RAP, RBM8A, STXBP3, SEC61B, F11R, NDUFS5, ILF2, EPB41L5, ATP6V1A, SRSF3, TM4SF4, CEP290, ISOC2, SNRPE, MYH9, GLB1, KHSRP, GAPDH, GPAA1, EFTUD2, AQR, DDX6, MRPL15, CERS2, CALM2, SSR1, PDZK1, RANBP1, BCLAF1, YARS2, LRRC59, TMEM59, MRPL51, THOC3, RRM2, LRP6, XAB2, SCD, RETREG3, PPIL1, ATP2B1, ETFDH, NDUFA5, TAF6, STRN3, ABHD3, TPI1, HCCS, COPA, LAMP1, TM7SF2, SLC27A4, IKBIP, NT5DC2, SLC7A1, NAXE, PSMB1, RPL27, TPM3, SUCLG2, MRPS16, THBS1, PDIA4, PRDX1, LEMD2, DCXR, HNRNPR, CMC1, RPL18A, FLOT1, VAMP8, DMD, MRPS35, IGF2R, MRPL19, GOLGB1, HSPA1A, DNAJC19, YES1, YWHAE, ESYT1, PUF60, NUFIP2, PLOD3, RPS24, MT-CO2, LTBR, FZD5, ITFG1, H1-10, H2AZ1, KRT8, WDFY1, TMEM160, UBQLN2, MGME1, KDELR1, NDUFB6, PPIB, DNAJC3, HDLBP, DYNLL1, SLC25A24, P2RX4, RTN4, RPS23, TMT1B, ARSL, RHOT1, DLD, SLC35B2, M6PR, AIFM1, OCIAD1, PABPC4, EIF5A, CD276, RPS13, LCLAT1, TPCN1, SEC22B, LMTK2, CALU, RPL10A, TIMCC, ECH1, MCCC1, AGTRAP, EMC3, SARDH, ALDOC, AGRN, FMR1, B4GALT4, SAFB2, ODR4, TMEM168, RUSF1, PPA2, EMC4, PI4K2A, ATP6V0A2, RPL7, CMC2, SLC38A1, RAVER1, PLD1, HIBADH, CEACAM1, LETM1, MTX2, RPL27A, B2M, CTTN, DARS2, NINJ1, MFN1, FNDC3A, RHOB, AHSG, IER3IP1, CNPY3, YWHAG, HGS, ACSL4, AKR1C2, VAMP5, POFUT1, C18orf32, SLC5A6, RALB, MMGT1, RABL3, MRPL39, FKBP4, TARDBP, LBR, ELOVL5, ANPEP, LY75, SAR1A, HNRNPAB, FURIN, FUS, GPR107, GNAI3, RPL36AL, SSR4, PLIN3, CSNK2B, GLTPD2, SRSF6, SERINC3, ATAD3B, TMBIM6, PPIG, NDUFAF1, GNAS, LYZ, PTMS, TAF10, TMED2, MACROH2A1, TRA2B, NPR2, MRPL4, CLU, EMD, CPD, RAP2C, ACAA2, TNFRSF10D, TOR1AIP1, VKORC1, CHCHD4, EPRS1, SYF2, ATP5F1C, CAPNS1, ESYT2, HACL2, CYB5B, LPGAT1, SLCO4C1, STAU1, FASN, GPR108, PMPCA, RTN4IP1, PCBP2, AK3, GNAI2, PNN, HSPB1, GRPEL1, CTNNA1, FKBP9, BUD31, SEC61G, SLC43A1, BCL2L13, TLN1, PVR, NDUFA12, TOMM40, BAZ1B, HIBCH, NUCB1, APP, SQLE, NAT8, IMMT, DHX30, RAB10, PCMT1, MYH10, ST7, LNPEP, ATAD3A, RDH13, RMDN3, MRPL57, CNPY2, RPL24, FXN, PEX14, DNAJC11, SON, JAGN1, UGCG, MGAT4B, IFITM3, CYSTM1, COX17, NIPSNAP2, MCFD2, TMEM131, FSCN1, PIGK, SEC62, TIMM23B, AP1AR, PTDSS2, ACSS3, P4HA1, ALDH5A1, RPLP2, TAF5, SLC19A2, STX4, LDHA, EIF4G1, AADAC, SCAMP1, MINPP1, LUC7L3, MMP15, ACADVL, FGFR4, H3C1, ARFRP1, COL2A1, CLTCL1, HSPE1, RAB14, PARP1, NDUFB4, APOH, VEZT, TMED3, PRKAB2, SLC6A11, TMEM115, JAG1, HSD17B4, NDUFA6, RETSAT, PTMA, GCDH, NDUFS6, ZC3HAV1, DIABLO, IDH3A, SDC2, RPL19, PLXNB2, LSM4, MRPL28, TSPAN31, LRPPRC, KIAA0319L, MTHFD1L, TMUB2, RAB35, LPCAT1, PRDX3, CHST13, ANGPTL3, SLC25A13, RPLP1, COPG1, SQSTM1, CENPV, BAIAP2L1, ALDH2, VAMP7, RPS2, NCBP2, RANBP2, C1GALT1, ARMC10, TMEM179B, GNAQ, KRAS, RACK1, ISCA1, RPS8, GOLGA2, PA2G4, COX5A, IQGAP2, H2BC18, LARP1, CCDC47, KRT5, TMEM167A, MT-ND5, SYPL1, SLC30A7, SFT2D3, SRSF4, SLC25A10, GORAB, MRPS7, FXR2, MAIP1, RPL5, LSM14A, PRKAR2A, CHMP1A, YME1L1, SLC12A7, RPS20, LRP1, PKM, ARL6IP1, MCCC2, SEC16A, PTPN1, PC, TOP2A, VAT1, HSP90AA1, ARF5, GAA, RPL11, RPL32, PTBP1, SFXN1, VASP, REEP6, HSD17B10, SLC4A2, SLC16A7, GOLT1B, VPS35, DLGAP4, UCHL1, ATP6V1G1, ALG1, AKAP1, PDHA1, NPM1, HNRNPD, SLC29A1, HEBP1, EIF3D, ITM2B, RPL28, SURF4, H4C1, VCP, TMEM161A, AP1S1, OFD1, POFUT2, MDH1, GLIPR2, SLC35F6, SMARCA1, CS, SLC46A1, CLGN, DLST, RAB2A, PGRMC2, KRT18, ACAD8, IVD, SLC25A15, PRORP, CLDN6, SNRPA, FASTKD4, PRKDC, ERG28, MDH2, QKI, TMBIM1, IMPDH2, SLC25A18, TOR1AIP2, RDH11, MSMO1, TMEM41A, TRIM28, CHDH, TIMM9, SLC35A2, HACL1, TSPAN6, PPIF, SLC1A5, CYP20A1, THBS4, SAFB, USP39, TMEM11, LIN7A, SNAP29, LSM8, CNN3, OPA1, LIN7C, LYRM7, MRPL12, CERS6, HMGCL, COA7, C6orf120, NUCB2, SUMF2, NDUFB5, SLC25A1, NUCLEOLIN, CDC42SE2, SEL1L, ATP2B2, RPL12, CYBC1, APOC2, SNRPA1, XRCC5, UGT2B4, MAVS, YIF1B, STX12, OSBPL8, AIMP1, ARF3, YWHAZ, CLPB, GOLGA5, TMED5, HYOU1, GSTK1, GEMIN5, CTSB, ATPAF2, ATP6V1E1, COX5B, NDUFB10, RPS12, CALR, OXA1L, ARF4, ELOVL1, IGF2BP2, ABCD1, ABCB6, ALG9, GNB1, SVIP, TMED9, EMC8, SERPINE1, FGB, AP1G1, GOLM2, A2M, YTHDC1, GCAT, CMTM3, STX3, CSNK2A1, ATP5MK, SAR1B, DLAT, NPC2, ERO1A, NECTIN2, LMNA, NCLN, FLNA, PEG10, SLC12A2, LEPROT, PRPF6, PYCR2, IDH1, ERMP1, TUBA1C, KTN1, ERGIC3, FDFT1, GOT2, SLC38A3, SMIM20, ECI1, MTDH, SYAP1, PTTG1IP, PRRC2C, RUVBL1, MTPAP, TMF1, TMEM33, EEF1A1, ASAH1, VSNL1, SPRYD7, SDHC, MRPS11, HNRNPM, ACBD5, LAMTOR1, ZFPL1, CXADR, PPT1, COPB2, PCYOX1, CAPZA1, SYVN1, RAP1B, MRPL55, PRPF31, ZW10, XRCC6, RPS25, MAOA, MAN2A1, GUSB, PDCD6IP, SF3A1, PPP1CA, NACA, RPL23A, EPHX2, COL5A2, CPSF6, HSD17B11, TMEM9, FKBP10, GALNT1, RPL21, CRYZ, MRPS28, RAB6A, BANF1, TMPO, LRPAP1, VTN, NDUFS3, GLS, CCT4, SNRPF, HTATIP2, SCAMP3, UQCRC1, CLASP2, P4HB, SMNDC1, CTNNB1, CCPG1, CLDN1, VPS45, NCEH1, TM4SF5, MT-ND1, SAP18, NFS1, MRPL41, FKBP8, F2, MRPL9, VDAC2, MALSU1, G3BP1, SURF1, LAMP2, CCT2, MTCH1, LAPTM4A, HSPA6, ATP5F1D, RAB5B, SFXN2, SUOX, FOXRED1, RPS28, SRSF11, L2HGDH, SLC38A10, KRT2, HACD3, UGT2B7, HNRNPH1, CRTAP, BTD, TMEM230, NUP155, PPIC, RPL3, ATP6V0C, TRA2A, AP3S1, SLC25A3, NAGPA, MAGOH, ITIH2, ICAM1, CLCC1, FTL, ALG2, EPCAM, CDC42, ACADSB, MAGT1, SORCS2, DDRGK1, B4GAT1, PRCP, MRPL49, PRKD3, PROS1, KARS1, SRP72, STOML2, NDUFS2, RBP4, MRPL1, TVP23B, MRPS21, ACAD11, SEC23A, TOR1A, HNRNPA3, ECE1, CD7, RCN1, SPTLC1, TMED4, ATP5PF, SRSF2, OCLN, RRBP1, TMEM181, FAM241B, SMN1, FADS1, DECR2, KPNA2, NQO1, SNTB2, SLC39A7, ATP5PB, PLRG1, ACTB, PRKCSH, FGA, HNRNPUL1, ACOT2, SNRPD2, NCBP1, RAC1, TOMM7, SCAMP2, SLC37A4, RUVBL2, ACOX3, SRSF7, ALB, MGLL, BCAP29, MIX23, EIF3H, CDC42EP1, YTHDF1, ITGB1, ENPP1, ZCCHC17, PDIA3, SPPL2A, MAOB, MRPL45, GNB4, ARID3A, KIAA2013, ATRN, STX16, THOC6, THOC2, TDRKH, BAG2, SMU1, DBN1, EIF3I, IDH2, TXNRD2, DDX20, RAP2B, TTC17, PHB2, PTDSS1, FKBP7, GNG5, LUC7L2, MFN2, LAPTM4B, PLA2G12B, RPL8, FASTKD2, SLC20A2, BCAS2, EHHADH, SOD2, ERLIN2, TXNDC11, SFPQ, CHTOP, TMEM258, MRPS2, NFU1, SPCS2, UQCR10, DHRS4, RAB18, TIMM13, APOB, GLDC, RPL14, AGR2, YBX1, RPL35, RTN3, GGCX, GPHRA, NDUFAF4, AGPAT2, COLGALT1, FASTKD5, ATP6V0A1, NAPA, LPCAT3, CD99, MPC1, EMC2, MRPL50, MRPL40, NDUFA8, RAD23B, GEMIN7, CHP1, HMOX1, SPTBN1, TGFBR2, DPM3, PLGRKT, ADAR, SERPINH1, AP3M1, ABCD3, LARS2, COMT, SFT2D2, DSG2, PSMA4, DDX41, ADGRG6, RAB43, GPX7, ATL2, ZRANB2, CDC40, FLNB, HARS2, APOA2, ACSL1, SLC7A2, ARFGAP1, XTBD1, NSF, FAM3C, U2AF1, CHMP4A, YIPF6, GOLGA7, TMEM245, TACO1, NFXL1, NDUFAF3, UBAP2L, SDF4, SLC16A3, HMGA2, BCAP31, STBD1, TJP2, ATG9A, TMEM63B, TFRC, MRPL16, ATAD1, RDH10, CHCHD6, SORT1, EIF4A1, SLC4A7, MRPL13, ZC3H11A, FN1, TIMM8B, RPL35A, GSR, BNIP1, SLC17A5, CALD1, DAD1, SIGMAR1, TUBB4B, APLP2, ADAM10, PRKRA, S100A9, ACP2, RPL26, AP2A2, DNAJC25, GIGYF2, VIL1, TAF4, TFAM, EIF4B, TGOLN2, GATD3, NDUFA7, TMEM87A, DPY19L3, DPM1, HMGN2, MRPS22, ST13, UQCRB, TMX2, EIF3B, POR, ALDH1A1, MRPS27, P4HA2, PLS3, AIG1, CHCHD3, NEU1, HINT2, GK, SLTM, STT3B, CPVL, ATP1B1, PHGDH, RPL7A, CAPZB, CDK5RAP3, STX7, DDX46, GBF1, MRPL11, ATP2C1, SYNCRIP, RPL37A, LACTB, CYC1, RAP1A, KPRP, MAN1B1, VIM, RAB1B, SDC1, SLC25A5, MOGS, RBM39, ATP1A3, ACBD3, MRPL44, PLOD2, TUBA1B, LOXL4, SF3B5, CAT, DHCR24, SRRM2, ITGA1, NPTN, VMA21, PDCD5, HSP90AB1, WDR33, LARS1, ARHGEF2, MRPS26, ATP5F1E, CDH17, DDX23, RNF170, H3-3A, PCBP1, CNN2, CPSF1, MYL6, ACO2, MYADM, RPN1, RPS21, EFCAB14, STX18, ZDHHC5, HNRNPH3, MRPL38, RPS3, PRPF38A, ACTC1, GGT1, TUBB2A, GRN, BSG, PPIA, H2AC18, GNA11, NT5E, RPL13, ATP5ME, FUBP1, GPRC5C, STIM1, LMF2, ATL3, ACTN1, NUDT21, LIN28B, COXFA4, LMAN1, BRD3, NDUFV3, LAMB1, TGFBI, SCAP, GALNT7, GFM1, TMPPE, VKORC1L1, RAB1A, SF3A2, EPHB4, BCKDHA, RPS18, GANAB, U2SURP, PTGES2, RAN, RPL22, LGR4, SNRNP200, CLTB, TXNDC5, ATP6V1F, COPZ1, VARS1, TM9SF1, RAB8A, ATP5PO, CLPTM1L, SLC3A2, JADE2, MRPS23, STX5, KGD4, RARS1, FGG, IPO5, LMBRD2, CD151, HNRNPA2B1, TSPAN3, CCT8, INSR, PDHX, APOA1, LMNB1, DDX1, PFN1, ITGAV, HEXB, SLC2A1, SARS2, TOMM22, QSOX2, CWF19L2, ATP7B, RPS4X, RPL29, AIFM2, JTB, TMEM50A, OBSCN, CLN6, LMAN2, MOSPD2, POGLUT2, SSR3, KRT14, SCFD1, RHOT2, ENO1, SLC39A14, FLOT2, RPS10, TCP1, REEP5, EWSR1, EZR, HSPA8, HBA1, GPAT4, ARL5B, TST, MYO1C, TF, SRPRA, ADGRL2, SLC22A9, NID1, MT-ATP6, KRT9, RAB2B, SC5D, CCT7, TOM1, FH, P3H1, HSD17B2, GORASP2, SND1, NDC1, BPNT2, CCT6A, A1CF, GSTP1, MRPL27, TOP2B, LARP4, PCK2, ITGB5, CNNM3, JUP, FAM151A, ADPGK, RAB11A, SLC71A2, IGSF1, H1-2, RPS27, SNRPB2, PABPC1, AGK, TIMM8A, SLC25A20, COX15, NCSTN, GATM, TOMM5, CLRN3, RALY, GRHPR, RBM14, ACSL3, DDX39B, SREK1, CDC42SE1, LAP3, GC, PHF5A, TMEM205, RPS16, IGF2, DDX17, GHITM, SLC25A11, SLC12A9, PBXIP1, LMBRD1, SMIM12, ETHE1, RPS15, RAB3B, ALDH1B1, C5, CRNKL1, ACOT9, TXNDC12, CCN2, RPS27A, RBM42, IDH3B, RBM25, PEX3, MIA3, ATP6V1H, AHCY, TRMT10C, NONO, B3GAT3, VAMP3, SNTB1, ACOT13, PRDX2, RALA, SERPING1, EBP, MRPS6, MAP4, DERL1, FGL1, SLC39A6, CLTC, NADK2, PIGU, ACAD9, SF1, B4GALT5, MICU1, SNU13, MRPL21, EIF4G2, NDUFB1, EIF4A3, YIPF2, EEF2, SNRPD1, GGH, PARK7, HMGCS1, BSDC1, MRPL46, TRABD, ALG5, SLC33A1, CWC15, SRP68, ACAT1, BRI3BP, ST6GAL1, SLC60A2, HAX1, COL18A1, EDC4, MYL12B, AGMO, ATP5MG, RAB34, HSDL2, ECI2, EPHX1, S100A10, TSPAN13, SOD1, WTAP, CCT3, ARL6IP4, NAPG, STX6, TIMM10, GLUD2, NDUFA2, TMEM14C, TPD52, NOMO1, FUNDC2, COCH, CD63, VAPA, NDUFV2, ERP29, TBL2, ATP6V1C1, CTSD, ACADM, RAB4A, PTPRF, YTHDF2, RPS5, HM13, RPL17, ATXN2L, ORM1, SCARB2, MBOAT7, GBA1, UQCRH, HNRNPU, TSFM, GNG12, B4GALT1, MGST1, FAM120A, RPL30, SRP14, SF3B2, CYP51A1, NIPSNAP1, AGPAT1, CHERP, WFS1, AFG3L2, CTNND1, CPT2, PROM1, ATP2A2, RAB7A, SLC6A6, JAK1, NNT, MICU2, TRAM1, ATP5IF1, VMP1, MFF, COPB1, SUPV3L1, PCSK9, EEA1, CORO7, CKAP4, NDUFA9, SLC39A1, SEC61A1, CAP1, CTAGE15, VASN, DNAJB14, SLC1A4, MRPL14, COX20, SPTLC3, LUC7L, PNPT1, HNRNPC, H2AC21, NUBPL, TMED1, RPS9, PTCD3, PTRH2, PHYH, DHRS7, TXN2, AK2, OGDH, AP1B1, ACAA1, TM4SF1, LYRM4, ACADS, DAGLB, AIMP2, EPB41L2, BCAM, GULP1, MICOS10, SGPL1, SDF2, GOLM1, PABPN1, ERAP1, TMEM43, SUCLA2, TMT1A, ERAL1, ITGA6, AMBP, MRM3, TMEM165, AGPS, NME3, HMGCR, TMEM106B, SAMM50, PGAM5, NOMO2, NUP214, METTL15, GPC3, LAMA5, SRRT, APOO, PYCR1, STUB1, CCDC9, FCGRT, PEMT, SUB1, MRPS18A, CPOX, ICMT, MARCKS, SLC16A1, MGAT1, MMUT, SDHD, AGMAT, EGFR, TPM4, ENAH, CCDC134, PCCB, UGGT1, MT-CO1, TMEM86B, GEMIN8, DNAJC1, GLRX5, CERS5, H2AC4, RTN1, ZC3H14, TMEM97, TBC1D20, NDUFB11, ANXA2, NDUFAB1, ATP9B, SEC63, RPL31, ARL8B, ABCB1, SCARB1, YIPF5, TPP1, SLC25A6, PLIN2, B3GALT6, RAB21, EEF1D, MTERF4, GLG1, CTSA, GNPAT, ENTPD5, GOSR1, PDLIM1, NHERF1, KRT6A, G3BP2, SSB, CEMIP2, TIMM29, RHOA, MAN1A1, CDC50A, EIF3CL, XRN2, IGF2BP1, THOC1, TM9SF4, MRPL43, ABCE1, OSTC, MFAP1, RRAS2, SLIRP, SNW1, FXR1, ECHS1, GOLIM4, TIMM17B, IARS2, AP2A1, ACOT8, ACTR3, GEMIN2, HNRNPL, TOP1, OS9, MRPS34, ATP5MJ, TMEM256, NTS, TOMM70, RBM15, TOR1B, TICAM2, ALG3, SPCS3, CISD2, DHCR7, RPL13A, RAB32, RPL6, MPST, CMTM6, NRAS, PLXNB1, CLN3, MTREX, DECR1, FECH, LMO7, SLC29A2, DTNA, NOP10, SEC13, YWHAH, RPL38, KRT16, CD46, ABCB7, DARS1, EEF1E1, IGF2BP3, MRPS9, HSPA9, CLPTM1, ASPH, NDUFA13, C1orf35, TIMMDC1, CRAT, LAMTOR5, TPD52L2, MANF, PLD3, DHX9, CPS1, RPL10, TUBB2B, BCS1L, U2AF2, TCOF1, VAPB, ANXA6, WBP11, HMOX2, ATP5MF, PGD, GNA13, MLEC, ETFA, AGT, RCN2, ELMOD2, RTCB, ADRM1, HNRNPF, ITGA5, PI4K2B, MRPS18B, LAMC1, CHMP4B, TM9SF2, HNRNPK, NDUFV1, ALDH4A1, DDOST, TSPAN7, MTTP, CD59, PSAP, CYB5A, SEC11A, SOAT1, NRP1, CDH1, RAB27A, UFD1, RPL36, PRPF4, RPSA, RDX, SCO2, HADHA, SNRNP70, MARCKSL1, PRPF19, AP1M1, DDX5, MANBAL, SRPRB, PLOD1, SPCS1, ANO6, BCAT2, LDLR, MRPL24, HERPUD1, USO1, AHNAK, KHDRBS1, SPATS2L, RPS27L, YBX3, ISCU, IQGAP1, SNAP23, ATP13A1, COX7C, COX6B1, DNAJB11, DNAJA1, LACTB2, RAB5C, ARL6IP5, THOC7, IARS1, MPC2, COX7A2, SLC12A4, PRXL2A, CLIC1, COX6C, HSPD1, ME2, LRP5, UQCRC2, AFP, ACTBL2, RPS15A, PPP2R1A, FKBP2, SHMT2, SLC19A3, UNC93B1, SLC31A1, ABHD12, CISD1, PMPCB, TRIM71, PDHB, SNRPD3, ALDH7A1, PIGS, ELAC2, SUGP2, GEMIN4, DDX3X, CHLSN, MTX1, MGRN1, FTH1, FADS2, VDAC1, TMUB1, ADAM9, PAXBP1, TMED10, DNAJC5, EIF3A, GNB2, AMT, ABHD10, ITGA2, TMEM192, ALDH3A2, CANX, TIMM50, HNRNPA0, KPNB1, SLC38A2, ATP6V1D, MPV17L2, NDUFS1, ZMPSTE24, FAM162A, DKC1, NDUFS8, TMCO1, GCSH, RPN2, SNRPB, RNPS1, CLINT1, NLN, H1-5, DNAJC13, DNAJC10, WDR83, ETFB, AP3D1, RHOG, C1QBP, PLBD1, PRDX5, ALDH18A1, MRPL20, SRPK2, SUCLG1, TIMM10B, DAP3, COA3, RER1, KRTCAP2, GOSR2, RAB3D, H3C15, SDF2L1, SNRNP40, SLC7A5, NDFIP2, DAG1, NDUFA10, UBXN4, HIGD1A, ATP5F1B, H1-1, EARS2, SERINC1, MMAB, PRDX4, RPS26, CEPT1, ALDOA, ACOX1, TRAP1, HLA-A, RCE1, LSM2, HNRNPDL, ARPC2, ACSF2, RIDA, MATR3, SLC67A1, ANXA5, MRPS30, MRPS31, ATP6AP1, LSR, HDHD5, PALM, TACC2, ERH, SACM1L, MT-ND3, TMEM128, DNAJA3, PEX13, RPL9, CLPP, MRPL53, SLC39A9, MXRA7, PREB, SCAMP4, TSPAN9, FKBP11, MRPS17, SF3B3, FIS1, RBM17, MRPS15, ATP5F1A, CLPX, DHX35, EIF2S2, SDHB, GATB, THOC5, YWHAB, TUBB, OTUB2, CTSC, ITM2C, PIGT, SF3B4, MRPS33, PRPF40A, TUFM, VTI1A, CWC27, SRP9, YIF1A, UFL1, MTHFD2, HADH, CDC5L, CNIH4, COX7B, TMEM214, ATP6V1B2, ARPC4, RPS19, CFL1, EMC7, STOM, SF3B1, NDUFB8, CD320, PCYT1B, TMEM70, ERLEC1, SEL1L3, MRPL30, LONP1, GPD2, VTI1B, TMEM109, ARMC8, AP2B1, RPS7, NME6, GJA1, SMPD4, SERBP1, ALYREF, SCP2, TFB2M, RPL4, DGAT1, UBA52, VDAC3, GALNT2, SSBP1, SCCPDH, ERGIC1, EIF3M, TMTC3, RAB12, RPS17, GEMIN6, TOMM20, SRRM1, NDUFC2, FIP1L1, MYDGF, TM9SF3, MTCH2, RAB8B, MRPL37, TMEM41B, RAB5IF, GNAI1, RPS6, CDS2, SRPK1, ATP6V0D1, MIA2, ARMCX3, EEF1G, PITRM1, ELAVL1, ORMDL3, SRSF9, ORMDL2, MYO1B, MYH14, B4GALNT1, ASGR1, MAPRE2, MPZL1, EIF2S1, UQCRFS1, TFIP11, C5orf15, GNS, NDUFS4, SNRPC, ACIN1, EMC1, COA6, NAP1L1, NDUFB9, ATP1B3, C19orf25, FNDC3B, FBLN1, DHX15, THRAP3, LAD1, POLDIP2, PDLIM5, MDK, YWHAQ, RP2, APMAP, AP2M1, RPS11, SRSF1, PDE3B, EEF1B2, GPC6, QPCTL, ALG6, MRPL54, TIAL1, CCAR2, KRT10, UBE2J1, ERLIN1
Column: 41467_2021_27511_MOESM4_ESM.xlsx-CNX_saint_result-PreyGene
Caption: purified DMVs under native conditions and determined their molecular composition by proteomic profiling (Fig. **1**)  Supplementary Dataset 1

Genes (1438): ACTR3, DIABLO, PRDX1, CNIH4, ASPH, H1-10, VAMP8, NID1, SLC1A4, SEL1L, MRPS31, ERLEC1, ARGLU1, CD59, HSPA9, ARMC10, ATP1B3, RPS3A, MAOA, FECH, RALB, M6PR, TMEM131, GLDC, EMD, MRPL4, TOMM5, WFS1, U2SURP, TMEM106B, OAT, SACM1L, ACOX1, PTPN1, ARF5, SF3B3, TF, POR, FLOT2, TMEM167A, H1-1, KRT8, TMEM165, GORAB, TMEM59, SUPV3L1, NDUFAF2, MRPL55, GXYLT1, STX18, MRPS23, ARL8B, GK, TRAP1, SUCLA2, PDLIM1, ALG2, NDUFA5, ACO2, HSD17B4, SLC46A1, TOP2A, RHOG, IL1RAP, GOLGA7, OCLN, SLC27A4, RAB12, RPL36A, SND1, FGA, TXN, DNAJC5, MARCKSL1, RPLP0, NDUFA8, ATP5MG, TPI1, ETFB, MRPL53, HYOU1, PGRMC2, COPB2, VKORC1, PPT1, TUBA1B, SLC16A3, YES1, CRELD2, PIGS, FASTKD2, AGPAT2, TMEM41A, SLC6A6, RPL24, SSR3, SCCPDH, CHP1, PPP2R1A, IER3IP1, RPL34, SDF2, AGPAT1, SLC25A18, ARL6IP1, RAN, PIGK, RPL18A, LACTB, RARS2, AHNAK, CERS2, MPZL1, NDUFA7, ATXN2L, GPD2, RCN1, ALG9, YWHAQ, CHLSN, CYB5A, DPM1, FKBP10, NAPA, TOR1AIP1, ALDH1B1, SLC39A7, SNTB1, PREB, ATP5ME, PCSK9, DDX1, LYRM4, RPS27L, NUDT21, RPL31, RAB27A, ITGA2, CDC50A, ITGAV, NDUFS3, NME6, RPL27, CYP20A1, GNPAT, MRPL14, TACC1, GORASP2, DNAJC11, MTTP, PON2, B4GALT4, YWHAH, TMED1, MALSU1, BCAT2, HIGD1A, DDOST, TMED4, OSTC, ANO6, COX6B1, COX7A2, TM4SF1, CALD1, HSP90AA1, KRAS, H2BC11, PRKRA, MTHFD1L, BCS1L, ACSL4, RPL38, MRPL19, FASTKD4, TMT1B, TMUB1, PEMT, ATG9A, CFL1, SEC22B, ALG5, PNPT1, IDH1, STX16, ALDOA, RPL23A, PHGDH, DLST, CCT2, CPT2, NARS2, SCO2, ECI1, H2BC18, HADHB, ASAH1, VIM, SF3B5, NPM1, UQCRC1, NDUFAB1, ALG3, NFXL1, P2RX4, CLDN6, TMEM192, ECHS1, ISCA1, ATAD3B, PLRG1, LRRC59, VCP, MRPL3, PDIA6, YIF1B, DNAJC3, ARHGEF2, PPA2, EBP, CDK5RAP3, DNAJB11, MRPL11, MMGT1, HNRNPAB, RAB32, PTPN2, RPL23, MRPL24, ANXA6, RPS5, TOR1A, USE1, PEG10, ALG6, GNAS, ACSS3, QPCTL, MCFD2, MRPS33, USO1, PC, APP, PITRM1, SIGMAR1, B3GAT3, MIX23, SERINC3, AMBP, MAOB, PPIF, MASP1, LARS1, GNB2, FXR1, RNPS1, HNRNPK, DDX3X, RAB10, FAM162A, TMEM70, SEC62, RPL7, AKAP1, ABHD3, METTL15, PDIA4, GNG12, RPS27, EMC8, SNAP23, ALDH2, RAB2B, RPL9, LSS, NPTN, SCAP, SLC38A3, PRPF8, RPS8, SLIRP, ENTPD5, GNAQ, HSD17B11, SRSF3, TDRKH, MCCC1, OXA1L, EIF3D, LMNB1, P4HA1, YWHAZ, NFS1, HSPA5, SEC23A, GPC6, SLC1A5, CPVL, MAGT1, BAZ1B, U2AF2, ATL3, RAP1B, YTHDC1, SLC33A1, RAB7A, PCMT1, SF1, NUFIP2, HSPD1, CALR, DNAJC10, TMBIM6, TM9SF3, NUP210, RCN2, SNRNP40, RAC1, FKBP4, ATAD3A, MMUT, BSG, EIF3H, TMEM115, DECR2, GLUD2, EGFR, SCP2, MRPL13, DDX5, RAB18, MRPS35, STX3, MXRA7, CMC1, SNRPC, DNAJC1, UBXN4, SNW1, LCLAT1, AK2, ME2, POFUT1, SNRPD1, COL5A2, TMTC3, LAMC1, ANGPTL3, HMGA2, GHITM, TIMM9, CLPP, NIPSNAP1, SLC25A10, ACOT8, RPS9, RPL37A, FKBP7, RAB8A, PDIA3, FASTKD5, RPL35, TIMMDC1, TOMM20, DDX46, SLC4A7, NUP214, SLC5A6, EPHB4, HNRNPUL1, TMEM97, PTGES2, NDUFB8, COX6C, UQCRH, KARS1, NDUFS2, RPL14, CSNK2B, RDX, SNRNP200, RANGAP1, GOSR1, PNN, SQLE, DPP4, ALDH5A1, CLPTM1L, GAPDH, CTSC, MICU1, CRAT, DHCR24, DARS1, FGB, IGF2R, CDC5L, UBA52, PRPF6, EMC4, LMO7, ATP5MF, RPS7, ERLIN1, NOMO1, FADS2, AGR2, APMAP, RPLP1, RAB5IF, NSF, MRPL20, TM7SF2, COL18A1, PPIC, ACIN1, UQCR10, ARSL, PHF5A, CCT3, NME3, APOC3, ARF4, GNAI3, DTNA, GBF1, MRPL47, CPSF6, MRPS2, STIM1, CLPX, RUVBL2, MTHFD2, UGGT1, CNN2, RPL35A, MAPRE2, SMNDC1, RAB9A, MYO1B, NFU1, LRPPRC, ITGA1, PLOD3, MRPL28, SPCS2, SLC22A9, PTBP1, ISOC2, PRKAR2A, JAGN1, FKBP2, MDH1, TIMM13, AIFM1, MRPL48, DCXR, GSTP1, LMNA, TLN1, CTNNB1, ATP6V0C, LDHA, NUBPL, L2HGDH, RUSF1, SDC1, CPS1, AIMP1, EIF4A1, PRRC2C, ARF3, LRPAP1, FAM151A, SRRM1, TXN2, LIN7A, NUCLEOLIN, DNAJB14, ERGIC3, VDAC3, PLD3, HDLBP, SLC31A1, KRT18, CEP290, HTATIP2, TMEM160, CHERP, ATL2, CHCHD3, RDH11, MRPL30, HADHA, RPS23, STOML2, BCKDHA, MRPL22, ZDHHC5, PIGT, ICMT, SRPRB, SLC29A1, SEC61B, SUCLG2, TIMM8B, RAB2A, PEX14, CLTC, C6orf120, GOLGA2, SERBP1, SPCS3, SON, DHX30, TPP1, SLC39A6, STT3A, RPS24, RNF170, CD46, EPHA2, AFG3L2, MAVS, TMEM205, LUC7L3, HNRNPR, ACOT13, FAF2, ORMDL2, WBP11, THOC2, ALDOC, STXBP3, COA3, ENO1, MRPL21, ABCD3, PRKACB, SLC25A11, EPCAM, GATM, FLNB, A2M, ACOT2, HAX1, REEP6, CTSB, AGPS, VAT1, RAB5B, MAN2A1, SCD, CLN6, BAIAP2L1, FNDC3A, RPLP2, YIPF2, TTC17, UGT2B4, PIGU, AMT, GANAB, SLC3A2, TPM3, SUOX, RHOT2, PA2G4, NDUFB10, EIF3I, EMC2, RP2, PBXIP1, MT-ATP6, TRIM28, VMA21, APOO, MFN2, MRPS28, ANXA5, ATP5F1A, IGF2BP1, TST, CNPY3, PLD1, ORMDL3, MTCH2, TOR1B, SF3B4, RPL26, MRPL38, SNRNP70, PROM1, EIF4G1, GLS, PCCB, CMC2, RBM15, TOR1AIP2, CYCS, SUMF2, ATP5PB, HMOX2, TMPPE, CLCC1, TFRC, NDUFB11, ACADSB, SSR4, GLRX5, YWHAE, EIF2S2, FOXRED1, VAMP5, CCDC47, AFP, ACAA1, IDH3A, MAN1B1, ETFA, DDX6, IARS2, NQO1, SFXN1, VDAC1, CD276, MGAT4B, ATPAF2, PYCR2, TUBA1C, THOC3, IARS1, APOE, TOMM7, NDUFA10, TMX3, SDHC, SLC25A5, RAP1A, PLIN3, AHCY, ANPEP, TECR, LUC7L, NDUFAF3, PYCR1, TUBB8, MCCC2, GNAI2, SCAMP1, ATAD1, RRAS2, SPTBN1, HERPUD1, DSG2, CCN2, ELMOD2, PEX3, PRPF4, ATP6V0A2, LUC7L2, RALY, RPL10, RPL10A, SF3A3, FGFR4, ITM2B, MANBAL, GNA13, MPV17, STUB1, JAK1, RPL7A, OTUB2, APOH, HSDL2, DNAJA3, RETSAT, THRAP3, HADH, PLOD1, SDF2L1, CYC1, SARS2, RAP2C, UQCRB, MRPL40, VDAC2, TRMT10C, PROS1, PGD, ALDH4A1, MRPL44, PSMA4, TMX2, RPL13A, IMMT, ERLIN2, SLC2A1, VAMP3, TPD52, CPOX, VAMP7, ATP13A1, ACTN1, SLC12A7, NDUFB9, AGK, FCGRT, SLC38A10, TOMM40, SLC16A1, KDELR1, NT5DC2, ADPGK, ATP5PD, SRSF9, HSD17B2, VIL1, LMF2, CALU, TIMM8A, RPL6, STRN3, SRP68, AIG1, RAB35, PDLIM5, ATP5F1E, FH, SCARB1, ASGR2, CCT8, CANX, ECI2, PHB1, DECR1, TMEM109, HSPE1, STX6, SDHB, H2AC21, RAB8B, AADAC, RBM39, PLOD2, DARS2, ARL6IP5, CD151, CDH1, RPS6, FUNDC2, CISD2, TBL2, GOLM1, SSR1, ACSL3, STBD1, TXNRD2, PABPC4, GFM1, RPS10, MFAP1, LARP1, P4HA2, MINPP1, ALDH1A1, ATRN, MOSPD2, OS9, CAP1, KGD4, BCAP29, RARS1, MICOS10, JAG1, MRPS25, TMT1A, RAB11B, CHCHD4, SEC61A1, TRABD, RAB21, MRPS22, CLGN, PSIP1, ATP5MJ, MRPS18B, PGAM5, GSTK1, PI4K2A, GPC3, PSAP, SERPINH1, UQCRC2, LMAN1, SNRPF, TUBB, RAB43, NNT, OCIAD1, CLRN3, NAT8, ERP44, ACADM, LAMB1, H1-5, EARS2, EIF3A, EMC1, RPN2, EZR, RPL8, YIPF5, TSFM, PFN1, SOAT1, ARMCX3, NAPG, OGDH, PRPF19, MPC1, HSP90B1, NDUFB5, BANF1, ALCAM, PGRMC1, SDHA, HMGCL, LPGAT1, TSPAN6, TIMM10, CISD1, EMC3, CKAP4, TMUB2, DNAJB12, UFL1, BTD, COXFA4, HMGCR, RDH13, HSD17B10, SRSF7, DPY19L3, CYSTM1, SFXN2, SLC25A13, PRPF38A, EPRS1, POGLUT2, MTCH1, ERP29, MRPS7, KHDRBS1, PMPCB, LYRM7, MBOAT7, GCSH, CD7, NDUFA13, MRPS30, RPL3, STX7, MYL6, PLGRKT, ELAVL1, SEL1L3, PRKCSH, TMED5, TXNDC5, RPL22, YTHDF2, TXNDC12, TMEM86B, ATP5F1B, NLN, GOLM2, LMBRD2, PRDX5, AAAS, CLTCL1, UPF1, NCEH1, AK3, PDCD6IP, YIPF6, RPS13, ECE1, SLC16A7, ERAP1, COMT, SLC25A3, TPM4, PRPF31, LEMD2, YME1L1, P4HB, LOXL4, TMEM230, CHID1, MACROH2A1, C5, NHERF1, ATP1B1, YWHAB, STX4, TMCO1, PTDSS1, TM4SF5, SLC7A1, SEC61G, MRPL41, MRPL1, ATP5MK, NUCB2, MT-CO2, NDUFV1, TMPO, FXN, PTDSS2, PVR, RAB14, SEC63, MTMR1, SCARB2, MPV17L2, MANF, ITM2C, HIBADH, ZMPSTE24, MRPL45, DBN1, AGRN, ACSF2, PHYH, CDC42SE1, HARS2, SLC30A7, USP39, LETM1, AUP1, ALDH6A1, ADAM10, NDUFB6, PLXNB1, SRP14, FGG, SEC13, ACAT1, ACAD9, MRPS18A, CTNND1, PDHA1, LIN7C, CYB5B, CENPV, PCK2, RPS11, HSD17B12, COX17, XTBD1, PRDX3, IGSF1, DGAT1, CXADR, LAP3, CHTOP, REEP5, RPL15, ATP5IF1, GBA1, RPL32, PDHX, PDHB, CDC40, ANXA2, CDS2, CCT4, TRA2A, ATP1A1, MT-ND1, HIBCH, NDUFB4, MFF, CNP, AQR, SAFB, MRRF, ACADVL, RHOB, PPIB, GPAA1, MRPS5, PDE3B, IKBIP, ATP5F1D, SLC25A6, TMEM43, CTNNA1, RPL27A, FGL1, CDC42, MRPS16, LONP1, RPL28, ERMP1, BCAM, LPCAT3, SQSTM1, MRPL27, CCDC134, TPD52L2, LSM2, GOSR2, DDX23, ATP2A2, STT3B, RPL4, TRAM1, CAPZA1, SSBP1, COPA, LAMA5, BCAP31, APOC2, MRPL43, EEF1E1, EHHADH, SLC43A1, TSPAN3, SUCLG1, SPTAN1, SLC29A2, SVIP, UQCRFS1, MLEC, JUP, SMU1, CSNK2A1, SNRPA1, MIA3, RBP4, RPS2, HACL2, DHCR7, MRPS27, GNG5, CLASP2, PRXL2A, SURF1, MT-ND3, ELOVL5, TOM1, PTCD3, NDUFA12, RAB34, RABL3, ALDH18A1, RPL18, MRPL15, ICAM1, SDF4, ACADS, SERPING1, NOMO2, KPNB1, TUBB4B, BUD31, MTX1, MTDH, AP1G1, ENPP1, CHCHD6, DDRGK1, MTX2, DNAJC19, KIAA2013, CAPZB, PRKD3, NEU1, RDH10, G3BP2, ISCU, VTN, KHSRP, GRPEL1, H1-2, RTN1, GGH, MRPS14, DAP3, PLS3, TIMM50, FSCN1, SRP72, CS, ETHE1, HMOX1, SLC12A4, FKBP11, MYO1C, AIMP2, BPNT2, NT5E, ATP2B2, GLB1, CDC42SE2, ATP6AP1, PLXNB2, RPL21, ATP2B1, GLG1, ABHD10, ELOVL1, SLC4A2, TMEM14C, MOGS, LAPTM4A, RPL12, AGMAT, NDUFV2, KRTCAP2, SLC7A5, CYB5R3, MRPS34, RPS4X, NPR2, SPCS1, CCT6A, MRPL9, CD320, FADS1, PHB2, ELAC2, TOMM22, SPTLC1, GAA, KTN1, LAMP2, MRPL49, ABHD12, ZC3H13, AIFM2, F2, VAPB, BRI3BP, DNAJC13, HINT2, DLD, RPS15A, MRPS15, MMAB, PRDX4, EIF3B, WDFY1, NCSTN, MRPL12, SNRPB2, SLC25A20, ERAL1, ALYREF, RPL19, TACO1, MDH2, PCBP2, COX5A, PKP2, CTSA, HM13, ATP5F1C, GSR, PTRH2, DLAT, TFAM, MRPL16, SLC12A2, PTMS, MRPL46, SEC16A, ZFPL1, SLC7A2, AGT, MGRN1, EIF4G2, TMEM41B, TMEM50A, EMC7, MRPS26, DMD, COL2A1, SHMT2, FDFT1, GOT2, LAPTM4B, CLPTM1, VASP, ESYT1, OPA1, COX7C, SDHD, ACTB, FASN, HACL1, CAPRIN1, STOM, ASGR1, SPPL2A, SLC25A1, FXR2, SAMM50, RPN1, MRPS11, CHDH, ECH1, CRYZ, GPRC5C, TSPAN9, ITGA6, FKBP9, POFUT2, C1QBP, RHOA, CTSD, LRP6, AP2A1, TUBB2B, GNA11, SYVN1, GNB1, DHRS4, BNIP1, PEX13, ABHD16A, LBR, ADAM9, APOB, BAG2, CAT, C18orf32, GPX7, TOP2B, ABCD1, H2AZ1, NDUFA2, HNRNPL, SLC38A2, LSR, SDC4, TRIM71, SLC39A14, EPB41L2, SLC67A1, TRA2B, EWSR1, CEACAM1, GRHPR, SEC11A, PDIA5, NINJ1, POLDIP2, COPB1, ACBD5, MPST, TMEM33, RTN4, CLDN1, EEF1B2, TMED2, MGST1, TMEM214, NDUFS6, PMPCA, PLA2G12B, DAD1, HEXB, ARPC2, THBS1, ACAA2, MRPL39, MRPS6, CYBC1, RPL13, ALDH3A2, MPC2, BCL2L13, RTN3, PARK7, NDUFA9, ACOT9, RAP2B, RBM17, CYP51A1, PKM, RPS16, GGCX, FNDC3B, ACTN4, TIMM17B, LRP5, TMED10, IVD, EEF1A1, NDUFAF4, SLC19A3, SF3B1, ABCB1, DPM3, MSMO1, TMEM245, SLC6A11, PCYOX1, NDUFS4, SLTM, LAMTOR1, COX20, VAPA, CWC15, UCHL1, COA6, YIF1A, SLC25A24, ACSL1, CEMIP2, RRBP1, ERGIC1, NDUFA6, MRPS17, ZC3HAV1, RAB11A, TM9SF4, COX5B, TMX1, GRN, IDH3B, RALA, CNPY4, ITGB5, MRPS21, RPL29, LARS2, NDUFS8, FLOT1, CRNKL1, TMEM128, KPNA2, NSDHL, CRTAP, PABPC1, TUFM, LMBRD1, SLC35A2, CNPY2, F11R, COX4I1, AP2B1, CTTN, RAB5C, MRPS9, PRPF3, NRAS, SF3B2, PECR, MYH9, EIF5A, PLIN2, SRSF2, PDZK1, PPIA, DHX9, GRSF1, IDH2, SGPL1, CYB5R1, ATP5PO, NDUFS1, HCCS, GLUD1, CEPT1, YARS2, TIMM44, RPL36, SRSF11, RER1, SLC19A2, TFB2M, COX15, RPS14, CERS6, ATP5PF, EPHX1, LAD1, DHRS7, MARCKS, TMED9, ACAD8, RPL30, MRPL37, RPS27A, SURF4, ACTBL2, SARDH, TJP2, ITGB1, LACTB2, MRPL50, VSNL1, AARS2, SRSF1, CD99, VKORC1L1, VMP1, HNRNPA2B1, ACTC1, DAG1, RHOT1, ATP1A3, NDUFB1, NDUFV3, UNC93B1, RPL5, GUSB, NCLN, COX7B, TIMCC, CD63, RAB5A, FAU, EFTUD2, SPATS2L, SCFD1, BCLAF1, HEBP1, FKBP8, ITGA5, ACAD11, ALDH7A1, DERL1
Column: 41467_2021_27511_MOESM4_ESM.xlsx-Limma_output-Gene_Symbol
Caption: purified DMVs under native conditions and determined their molecular composition by proteomic profiling (Fig. **1**)  Supplementary Dataset 1

Paper: PMC8671429 (part 3 of 4)
